Paper: PMC11464496
Gene lists read by software from the paper's tables and supplementary files (Rummagene). Names were converted to human gene symbols, whatever the organism studied; row order is not kept.

Column: 41419_2024_7120_MOESM1_ESM.docx-1-Gene_symbol
Genes (11): BRD7 CHEK1 FBXO16 FBXO32 HTRA1 PBOV1 PPP2R1B RASSF8 SOX7 TP53 TUSC3
